Source: Rummagene, which extracts columns of genes from supplementary tables. Genes are given as human symbols even where the study used another organism, and not in the table's order.

Genes (32): CDC5L CDK10 CDK5 EIF4G3 FIP1L1 FKBP4 GCN1 GPI HSP90AA1 HSPA1A HSPA6 ILK ISY1 LYAR MAP3K15 MAP3K5 MAP4K4 MMP14 MMP24 MXRA5 MXRA7 NEK2 PDIA6 PKM PRPF19 RNF213 RPL8 RRP1 SHPRH TNFRSF10B TXNDC5 WDR87
Column: 13075_2020_2270_MOESM4_ESM.doc-0-Supplementary_Table_2_List_of_potential_IL13Rα1_partners_in_RA_FLSs_identified_by_mass_spectrometry
Caption: RA, GST pull-down plus mass spectrum was applied. Among its potential interactors (Supplementary Table **2**)  Additional file 4: Table S2 List of potential IL13Rα1 partners in RA FLSs identified by mass spectrometry

Paper: PMC7414989
